Paper: PMC8826553
Source: Rummagene, which extracts columns of genes from supplementary tables. Genes are given as human symbols even where the study used another organism, and not in the table's order.

Column: Table_4.XLSX-Differential_aaRSs_proteins-Group_B_downregulated_cyto-aaRSs
Caption: mt-aaRSs (Group A), the downregulated cyto-aaRSs (Group B), and the upregulated mt-aaRSs (Group C) (**Supplementary Table 4**)  Groups of differential aminoacyl-tRNA synthetases (aaRSs) proteins  Click here for additional data file
Genes (13): AARS1 NARS1 KARS1 QARS1 YARS1 FARSB SARS1 TARS1 LARS1 HARS1 IARS1 GARS1 VARS1

Column: Table_4.XLSX-Differential_aaRSs_proteins-Group_C_upregulated_mt-aaRSs
Genes (14): IARS2 FARS2 HARS2 AARS2 DARS2 RARS2 PARS2 WARS2 VARS2 NARS2 CARS2 LARS2 SARS2 YARS2

Column: Table_3.XLSX-Transcriptional_profile-Unnamed_0
Caption: bronchial epithelial (NHBE) cells and A549-ACE2 cells compared to control cells (Figure 2 and **Supplementary Table 3**)  Transcriptional and protein profiles of aminoacyl-tRNA synthetases (aaRSs) in patient-derived samples and SARS-CoV-2-infected cell lines  Click here for additional data file
Genes (30): FARSA NARS2 IARS1 RARS2 SARS2 CARS2 MARS1 YARS2 TARS2 LARS1 VARS1 LARS2 HARS2 HARS1 MARS2 WARS1 NARS1 SARS1 DARS2 RARS1 FARSB TARS1 AARS1 KARS1 IARS2 GARS1 TARS3 QARS1 FARS2 CARS1

Column: Table_3.XLSX-Protein_profile-Unnamed_0
Genes (30): VARS1 FARS2 TARS2 CARS2 YARS1 RARS2 HARS1 DARS2 TARS1 PARS2 VARS2 SARS1 IARS1 YARS2 EARS2 NARS1 TARS3 SARS2 LARS1 LARS2 AARS1 KARS1 WARS2 HARS2 QARS1 NARS2 IARS2 FARSB GARS1 AARS2

Column: Table_1.XLSX-aaRSs-virus_interaction-Gene_name
Caption: network between human aaRSs and viruses based on public database (Supplementary Figure 1 and **Supplementary Table 1**)  Interactions between human aminoacyl-tRNA synthetases (aaRSs) and viruses  Click here for additional data file
Genes (30): VARS1 GARS1 SARS1 KARS1 NARS1 EPRS1 EARS2 AARS1 QARS1 NARS2 YARS1 AIMP2 AIMP1 RARS2 FARS2 TARS1 AARS2 SARS2 LARS1 TARS2 HARS2 YARS2 DARS2 IARS2 WARS1 RARS1 MARS1 DARS1 IARS1 CARS1

Column: Table_5.xlsx-Significant_IN_nodes-Group_A
Caption: 102, 61, and 453 significant IN nodes for Group A, B, and C, respectively (**Supplementary Table 5**)  Significant IN nodes and their enriched GO terms and KEGG pathways in each group  Click here for additional data file
Genes (102): CEP135 CCT5 HARS1 ECSIT UBA52 ATP5F1A PRKAR2A EGFR PLOD3 AKT1 MAPK1 RPS18 CKAP5 EIF3CL DCP1A POLR2C SPTAN1 COPS5 IMPDH2 GPC3 SLC39A9 SRSF9 FAU TXLNA RPL38 CDH2 RALA NHP2 RPS25 PSTK PARP1 GNGT1 TP53 RB1 GNB1 ALG5 CSNK1D EEF1G HBS1L MRPL13 EARS2 ACAD9 UBA1 RPL29 MRPL1 ATP6V1D COMMD8 RPS14 MDM2 EIF4E RPL30 RBX1 LRRK2 CYB5R3 RPS21 EFTUD2 SEC61A1 IARS1 SARS1 DCAF13 KTN1 JUP EIF3L SARS2 ARFIP2 RPL23 UBC STT3A PA2G4 HBA2 LTB4R BRD4 TLN1 AURKA SDCBP ERH COPB1 UBXN7 RPS15 TARS1 DOCK6 PPIB IARS2 MRRF XPO1 RPL23A RPN2 MTIF2 COMMD1 NOP56 CCT6A POLR3B NUFIP2 PABPC1 PSMC1 SRC TOR1A FXR2 GOLGA7 KANK2 RPS3 CNTRL

Column: Table_5.xlsx-Significant_IN_nodes-Group_B
Genes (61): HNRNPH2 PIK3R1 PIK3R3 MRPL39 AARS1 EARS2 XPOT CYB5R3 INSR EGFR CRTC2 CIAPIN1 FARSA NUDT8 IARS2 MTHFD1 AIMP1 TRAK1 NPLOC4 UBA1 GAA IARS1 TRMT1 VARS1 PMM2 NIN CEP135 SDCBP CCT6A KIF6 CDH2 MSH2 KMT2E SP1 JUP UBA52 TARS1 PPP1CA WDR5 VPS51 WARS1 RPS14 EP300 OGT ECSIT MDC1 RAB8B RPA1 TARS3 GSK3B DARS1 SNAP29 CCDC22 RAD23A RARS1 QARS1 HMOX1 MLX CCT5 WNT5A AURKA

Column: Table_5.xlsx-Significant_IN_nodes-Group_C
Genes (452): GDI2 ERAL1 SARS2 HSP90B1 PPP1CC EPRS1 SDCBP GLS RTRAF COMMD1 PRIM1 RAB1A UBE2I HACL2 LARS1 EEF1G DNMT1 ADCY8 PROC NARS1 PPP1CA DYNC1LI2 DDX1 MARS1 RPL19 MTNAP1 CASP3 VTA1 ITGB3 MAPK8 AP2A2 EIF5B SHH ALG5 PARP1 RAE1 FAU CHCHD2 TAF3 LAMTOR1 NDUFA11 TRUB2 RPL32 VAMP2 TXN ABCG2 HSPA9 RUVBL1 MAPK1 RPS14 EIF4B CAT RPLP1 ERH HLCS EEF1D RHOA PFDN5 CYC1 YKT6 CYB5R3 MRPS10 DCP1A CEP135 NIT2 RPL10A CEP89 MRPS12 EIF3I RALA CARS1 KDM5A PIK3CA UMPS STX4 WASL HNRNPC CTH SUCO UBA52 KAT2B EARS2 PSTK HSP90AA1 RPL26L1 PRKACA STUB1 XPO1 MRPL49 VARS1 MYC RAB8B RARS1 APC PDCD6IP CCT6A PUS1 NOP58 HPGDS VPS39 CDH2 ALG3 CDC5L RPL30 RPS18 ATP7B RB1 CKAP5 TEP1 PIK3C3 SPTAN1 BMS1 PSEN1 SARS1 GSK3B SMAD4 MRPL13 EP300 NPSR1 SEC61B STAT3 MRPL2 TLR4 ITGA6 ANK3 DYNC1H1 RPS27A BTD MAGOH NFKB1 ATP5F1C DHX9 IARS1 DCTN1 EGFR MRPL40 MDC1 DDX27 DNAJB11 PAIP1 DOCK7 RPS29 GOLGA2 GAPDH ITGB1 BBS10 HMOX1 WARS1 TARS1 CDKN1A MRPL53 FBN1 FYN NKIRAS2 GNAO1 VPS33A GNB1 MAP3K5 KCNAB2 U2AF2 RPL18 TUFM SSX2IP YWHAB DLD PLOD3 DDX10 RPS3A COPB1 MDM2 KRAS COL9A2 YARS2 UBR4 FOXO6 RRAGB ADH5 PARK7 CTNNB1 EIF4G1 PMPCB RPN1 AIMP1 TP53 QARS1 NENF TRIM25 HNRNPH2 ATP6V1D RPL15 TOR1A SRC EIF3H GNGT1 RPS3 SMU1 ITCH PRKN TPR NOL6 CCT5 SNU13 MSH2 ALG6 DDX49 DARS1 SEC61A1 CHCHD4 RPL23A RBL1 PPCDC C3 MTHFD1 AKAP9 TOMM40L MRPL42 CCT3 MRPS16 MSLN SLC2A4 NSUN4 EIF4A1 CCNT1 ENTPD8 USP5 PCSK9 HYOU1 MBTPS1 COMMD8 SNRPF SC5D MAPK3 NUDT8 ERLEC1 ABCE1 POLR1C SEC13 TXLNA CALU ACTB DICER1 GCN1 NUP50 FBF1 PITRM1 PPT2 RPS15 PLAUR SRSF2 RAC2 MTR CEP41 TRMT1 PIGO TRAF2 TPT1 HMGCS1 EGF KARS1 HSPA8 SDCCAG8 NRP1 ESR1 APP MOGS FSTL3 EEF1A2 CREB1 RAB4A DDX55 GPC3 NPM1 GLUD1 CDC42 VPS35 RPLP0 PPIB PLD2 PRKAR2A RBX1 KCNA4 STK3 ATP5F1A STT3B CASP2 RBL2 DNAJC10 CFTR PTPN11 IDH1 AARS2 TSG101 RPS13 DDB2 PNPLA2 RPS7 SOD2 CYCS TXNRD1 BRD4 ERCC3 MARS2 ACTG1 DCTN2 SNRPG ITGB4 MAPK11 RPS2 AKT1 OS9 PRKAR2B YBX1 RPS25 MRPL4 CDH1 SURF4 UBA1 EEF2 GAR1 KPNB1 RPS19 ATP5F1D RPL9 DDX39B EIF2S1 COG2 OLA1 NME2 PLK1 GABBR2 JUP ABCF2 PSMD6 SUPT5H FOXO1 PUSL1 MRPL39 MTIF2 EIF3E TBX20 FN1 DOCK8 CCDC22 HARS1 EFTUD2 FLNC MATR3 PTEN NEDD8 CIAPIN1 EIF5 CLDND1 KIF4A ARFIP2 FXR2 MAP1LC3B WNT5A MAPK12 CDC23 MTOR SP1 TIMM10 ATP5PF SKP2 GSPT2 IMPDH2 PGRMC1 RARS2 RPL8 PTK2 MET PPP2CA COPS5 MT-CO2 RIF1 RPS9 TRIM59 HSP90AB1 KIF2A LARS2 ECSIT RPL13 BMP10 XRCC5 ALDH4A1 AIMP2 PRPF19 SMARCA4 GLB1 TMED10 CSNK1D EEF1A1 RPS17 DKC1 ABTB1 RPL23 ELAVL1 STT3A RPA1 BRCA1 DCTPP1 PLEC NSF IMP3 ALDH3B1 UBC MRPL1 GOLGA7 RTN3 GNAL NUFIP2 AARS1 UBXN7 SOD3 TRMT61B PTPRF CEP290 YARS1 ASNS SLC39A9 TACO1 SEL1L NGF AHCY IARS2 RPL36AL CALM1 EDEM3 PSMA5 PABPC1 CYFIP1 B2M APOA2 TLN1 ACAD9 GAA XPOT NOP56 VCAN ACTN4 EXOSC6 RPL37A TFB1M TRMT10C POLR1A HARS2 PDIA4 YWHAZ DPM1 SEC61A2 GTF2H5 JUN
